Paper: PMC3944892
Source: Rummagene, which extracts columns of genes from supplementary tables. Genes are given as human symbols even where the study used another organism, and not in the table's order.

Column: v1.xml-Table_1-SCI_level
Genes (5): C4A, CD2, C5, C6, C7
